Paper: PMC9433100
Gene lists read by software from the paper's tables and supplementary files (Rummagene). Names were converted to human gene symbols, whatever the organism studied; row order is not kept.

Column: jci-132-149551-s063.xlsx-Supplemental_Table_1-Unnamed_1
Caption: Supplemental table 1
Genes (118): AHR AR ARNT ATF1 ATF3 ATF4 ATF6 BPTF CCDC6 CDC5L CDX2 CEBPA DDIT3 DR1 E2F1 E2F4 E4F1 EGR1 EGR2 EGR3 EGR4 ELK1 ELSPBP1 EN1 ESRRA FOXC1 FOXD3 FOXF2 FOXI1 FOXJ1 FOXJ2 FOXM1 FOXN1 FOXO1 FOXO4 FOXQ1 GATA1 GATA2 GATA4 GATA6 GFI1 HAND1 HIF1A HLF HMGA1 HMX1 HNF4A HSF1 IL6 KLF12 LEF1 LHX3 MAF MAX MAZ MECOM MEIS1 MSX1 MTF1 MYB MYC MYCN MZF1 NF1 NFE2L1 NFIL3 NKX2-1 NKX3-1 NR1H4 NRF1 ONECUT1 PATZ1 PAX2 PAX3 PAX5 PAX6 PAX8 PBX1 POU1F1 POU3F2 POU6F1 PPARG REST RFX1 RREB1 RUNX1 SF1 SMAD3 SMAD4 SOX5 SOX9 SP3 SPZ1 SREBF1 SRF SRY STAT1 STAT3 STAT6 TAL1 TCF12 TCF3 TCF4 TEAD2 TEF TLX2 TNFRSF25 TTF1 USF2 VDR VSX2 YY1 ZBTB14 ZBTB6 ZIC1 ZIC2 ZIC3 ZNF384
